Paper: PMC4640359
Gene lists read by software from the paper's tables and supplementary files (Rummagene). Names were converted to human gene symbols, whatever the organism studied; row order is not kept.

Column: 12885_2015_Article_1884.nxml--Nuclear_Receptor
Caption: shown for human tumour data in Table 3, and cell line data in Table **4**  Regulatory importance of transcription factors in cell line model of androgen insensitivityPGRRXRARARGRORANR4A3NR5A2ESR2VDRNR2C1ESRRG
Genes (10): ESRRG, NR2C1, NR4A3, RXRA, RARG, PGR, ESR2, RORA, NR5A2, VDR
